Gene lists read by software from the paper's tables and supplementary files (Rummagene). Names were converted to human gene symbols, whatever the organism studied; row order is not kept.

Genes (10): TUBB2A NEK3 KIF3B ESPL1 MPLKIP NDEL1 TENT4B MIS12 ENSA CCNG2
Column: pone.0071989.s003.xls-Table_S2-The_genes_in_red_color_represent_the_inconsistent_DE_genes_which_up-regulated_in_UC_but_down-regulated_in_CRC
Caption: 0.5, FDR<5%. The genes consistently and inconsistently dysregulated were listed in Table S1 and **Table S2**  The inconsistently DE genes between UC and CRC in each CRC-related function. (XLS)  Click here for additional data file

Genes (13): HSPA2 PSMD8 PRUNE2 CUL5 BACH1 CDKN2C CCNY PTPRC ENSA PRKAR2B APP ORC2 GFI1
Column: pone.0071989.s003.xls-Table_S2-Unnamed_1

Genes (11): CDKN2C APP PSMD8 BACH1 ORC2 GFI1 CUL5 HSPA2 PRKAR2B ENSA CCNY
Column: pone.0071989.s003.xls-Table_S2-Unnamed_2

Genes (17): MIS12 ENSA PARD6B CCNY RALB MACC1 MPLKIP WWTR1 ESPL1 CCNG2 FZD7 PELO FGF2 NEK3 LRP6 TENT4B FGF7
Column: pone.0071989.s003.xls-Table_S2-Unnamed_3

Genes (15): GAS7 MLXIPL ORC2 SESN1 DDR2 PRNP TP53INP1 XPC CDC14B GAS2 CDKN2C AIF1 PSMD8 CCNG2 CUL5
Column: pone.0071989.s003.xls-Table_S2-Unnamed_4

Genes (29): RNASE4 TSEN54 CPSF6 BTG2 POLR2J POLR2H ZFP36 CELF2 PSMD8 PPP2CA TENT4B SMG5 POLR2F RPL15 QKI PRPF6 SMG1 APP CLNS1A TNFSF13 XRN1 PRPF39 RPL34 EIF4B LSM4 CNOT10 PAIP1 SNUPN PAN2
Column: pone.0071989.s003.xls-Table_S2-Unnamed_5

Genes (9): SNUPN GRB7 PRPF6 PEX16 EIF6 MRPL10 LSM14A PEX3 CLNS1A
Column: pone.0071989.s003.xls-Table_S2-Unnamed_6

Genes (68): REV1 IL18 TSPO SESN1 PARG SLC39A4 TFEC DERL2 SMG1 BTG2 HIPK3 INO80B CAV1 FZD7 SRD5A1 CCL19 POLR2H NDEL1 MAP4K3 SWI5 CCR7 NR4A3 XRCC2 SFN XPC EIF2AK3 CDC42EP5 IGBP1 SUMO1 RB1CC1 EEPD1 AP5Z1 HERPUD1 ETS1 FBLN5 ATF1 RAD51B COPS5 POLR2J PGAP2 SETX CD27 SLK RRM2B NSMCE1 CDC14B KLF2 NIBAN1 DERL3 ZEB2 ADM ZNF675 PSMD8 KDM1A HBB MDFIC WIPI2 INO80D SNAI2 MYOF TONSL MAP2K3 EPHA4 BACH1 IFI16 NFKBIA ARHGEF6 POLR2F
Column: pone.0071989.s003.xls-Table_S2-Unnamed_7

Genes (164): EFEMP1 RB1CC1 CCL11 WWTR1 USP12 PPP3CB DCN DDR2 FBXL6 EDEM1 SFN EIF2AK3 EVPL MGAT2 DCAF17 PELI1 TRIM24 RGS2 RET GOLGA5 ZNF675 TRIM32 SERTAD1 CAV1 KCTD10 BTG2 ITLN1 ENY2 FICD SUMO1 FBXL7 TEK ADNP SH3BP5 GCNT3 PGAP2 PPP2CA CDK8 LRP6 ERBB3 TRUB2 USP21 MAP2K3 POFUT1 PDZRN3 CYLD FBXO21 UST MEX3B MLXIPL ST6GALNAC1 STAT4 CDKN2C TRMT61B BTK KIT ST8SIA1 POLR2F DPY30 TUSC3 IL6ST PIGY MDFIC FKBP1A STK38L USP7 HSPA2 FGF2 AKT3 NIBAN1 KDM1A STK10 ST3GAL4 PTPRC DEPTOR CCL19 SALL1 FGF7 PRNP FGF13 APP KAT8 UBE2R2 GXYLT1 NEK3 ST6GALNAC6 PPP4R1 CXCR4 MS4A2 LRRK2 P3H2 FUT3 POLR2J IRAK3 PDK1 CCK GNA14 BIRC3 GMFG DUSP5 CD24 MEAF6 B3GALT5 HCLS1 DCAF4 PROC NPRL2 NRG1 POMGNT1 JAK2 CCNY NFS1 SPRED1 WDR48 IGBP1 ACVRL1 CCR7 ST6GALNAC4 SAMSN1 AIF1 QTRT1 CLU HIPK3 PIWIL4 COPS5 DUSP16 LAX1 CDK17 PRKD3 BCL10 SMG1 PRKAR2B TADA1 CDC14B SLK RNF220 IL15 ACVR2B HDAC9 IRF4 CEL SENP6 PHKA2 EPHA4 FKBP5 IBTK ZEB2 WDR82 FBXL5 UBE2D4 MOCS3 ST8SIA4 AGA QSOX1 TTLL7 PSMD8 DNAJA3 SEC24A FNTA MAP4K3 POLR2H MGAT1 PDIA3 PLAT
Column: pone.0071989.s003.xls-Table_S2-Unnamed_8

Genes (22): POLR2F CDC14B PARG RRM2B INO80B SWI5 POLR2H EEPD1 XPC POLR2J BTG2 SETX TONSL REV1 RAD51B INO80D NSMCE1 AP5Z1 XRCC2 SMG1 SLK SUMO1
Column: pone.0071989.s003.xls-Table_S2-Unnamed_10

Genes (271): EIF2AK3 NR1D2 ZFPM2 DDR2 POFUT1 POLR1D TAF8 JAK2 CCL19 ZNF692 FUT3 MTIF2 MRPS24 USP7 FMR1 ACVRL1 STAT4 DNAJC1 EEF1G REPIN1 GRB7 POLR2H HOXB6 RGS2 PIGY TRIM22 SALL1 RIDA HS3ST3B1 ST8SIA1 EAF2 DUSP5 NACC2 ZNF3 ZNF19 INO80B BTK KLF2 ZEB1 NDN NIBAN1 DENND4A ZNF627 IRF2BP2 ST6GALNAC6 MEAF6 RORA ZNF850 MAFB TENT4B ZNF514 TFEC EID3 TLR8 ACVR2B INO80D KCTD1 POLR2J TFDP2 FZD7 PHF3 VGLL3 MOSPD1 ST8SIA4 ST6GALNAC1 TOX2 RB1CC1 TSC22D3 CD38 PTPRC TRIM24 MAP2K3 PRPF6 POLR2F CAMTA1 TCEAL8 ST6GALNAC4 PPP2CA TLR1 ST3GAL4 ABLIM1 EIF2B1 LRRFIP1 CMKLR1 TADA1 CLU PRDM1 USP21 RITA1 IGF2BP2 PDIA3 RET LSM14A MLXIPL SCML2 ZNF629 MED14 RARS2 NR4A3 RRN3 MRPL10 BCL10 GCNT3 FGF2 TCEAL3 IL18 SAP18 SEC24A TRIM32 PQBP1 CYLD IFI16 CAV1 ABLIM3 MRPL45 SUMO1 RPL15 MRPL15 PAIP1 ENY2 ZNF711 TLE1 KDM1A ENPP7 MDFIC B3GALT5 ZNF507 ING1 MRPL48 IRAK3 ZNF33B TCEAL7 GFI1 SNAI2 ZNF600 REV1 GUF1 IL10 NELFE ZNF571 DAZL PGAP2 BASP1 LRPPRC IKZF5 ZNF782 MTERF2 HOXB9 ZNF16 CHD3 GLI3 ZNF302 TCF4 PITX2 MRPS25 SLIRP ZNF12 SUPT4H1 ZNF649 TONSL TCF7L1 PIWIL4 ESRRG SCML1 ELF1 SERTAD1 LITAF JAZF1 EIF4B MITF TUSC3 MNX1 POMGNT1 TSHZ3 ZNF292 PLA2G10 AIMP2 RPL34 SP110 ATXN1 HNF1A RRM2B HDGF GNE IGBP1 MED30 GTF3C5 MGAT1 PHB2 ANKRD49 POU2AF1 TULP4 ZNF318 CBFA2T2 HDAC9 MGAT2 DRG1 RHOH KIT ZNF124 EDEM1 MRPS18B APP TRERF1 KLF6 GLIS3 IRF4 ORC2 HCLS1 KAT8 ZNF322 NOCT BACH1 GXYLT1 MZB1 MACC1 ZFP41 ETS1 ZNF195 NFKBIA DPY30 BTG2 FOXF1 ZNF253 WWTR1 GAS7 GALNT5 NR0B2 ELL2 ZKSCAN1 SALL2 COPS5 S1PR1 TAF4 ZNF664 LRP6 PPP1R3D ZNF646 ZNF623 POLRMT PRNP GTF3C6 CD86 MED4 QKI ZNF443 ZNF766 BNC2 ATF1 ZNF420 MEIS2 ZNF217 TXLNG CCR7 TRAF3 PUM2 MEOX1 ZNF708 ZNF250 ZFP64 ZNF675 CDK8 HIPK3 MBTD1 DNAJA3 HAS1 TBPL1 FLNA EFEMP1 NRG1 ZNF138
Column: pone.0071989.s003.xls-Table_S2-Unnamed_11

Genes (11): POLR2J TSEN54 LSM4 QKI PRPF39 CLNS1A POLR2F POLR2H PPP2CA PRPF6 SNUPN
Column: pone.0071989.s003.xls-Table_S2-Unnamed_12

Genes (8): POLR2F NELFE POLR2J RPL15 POLR2H MDFIC RPL34 SUPT4H1
Column: pone.0071989.s003.xls-Table_S2-Unnamed_13

Genes (121): CCL19 RTKN HK2 PPP3CC EBAG9 FGF2 LRRK2 BNIP2 TNFSF13B BCAP29 TNFAIP8 CD27 HERPUD1 AIF1 LTA FAF1 ALDOC CUL5 CD24 LRP6 CD2 IFI27 NFKBIA BTG2 PDIA3 IL10 AIMP2 AXL LAMP1 CD14 ESPL1 RB1CC1 CCK BIRC3 CADM1 BCL10 MZB1 ADNP NUPR1 SLK ARHGEF6 IL18 SLAMF7 CXCL13 FNTA EGLN3 LYST VIM NAIP CCR7 APP ZNF443 XRCC2 KIT CD38 PPP2CA CASP1 PRUNE2 BAG3 NR4A3 PROC BTK CXCR4 CASP10 CARD16 CYLD IGBP1 TRIM24 ETS1 RRM2B NMNAT3 CASP5 TSPO TP53INP1 FCER1G CRTAM CRYAB SH3KBP1 TRIM32 TSC22D3 PSMD8 SNAI2 DEPTOR GLI3 USP7 DNAJA3 SCG2 IL2RB JAK2 CDKN2C RALB PNMA1 TRAF3 ARG2 MAGEH1 HIPK3 LITAF PGAP2 TCIM SLC25A6 EAF2 RASSF5 GPAM KDM1A ERBB3 CCNB1IP1 GAS2 PRNP CFLAR EIF2AK3 GLO1 SFN ELMO1 IFI16 TRIM69 NRG1 DNASE1 FASTKD3 CLU GPR65 MCL1
Column: pone.0071989.s003.xls-Table_S2-Unnamed_14

Genes (88): PRNP SPRED1 CXCR4 BCL10 LSM14A TRIM32 RGS2 HCLS1 FMR1 ADNP CLU RIDA IGBP1 NFKBIA CCK IGF2BP2 EIF2AK3 MDFIC ST13 SFN PLAT AIF1 PIWIL4 JAK2 WWTR1 LRRK2 PSMD8 CDKN2C PTPRC ZEB2 PUM2 CCNY APP DNAJA3 PPP2CA CAV1 PEMT SUMO1 CCL19 RNF180 CCR7 SAMSN1 IRAK3 DEPTOR ERBB3 GRB7 LAX1 IL10 PRKD3 DNAJC1 PRKAR2B SH3BP5 MS4A2 KIT HIPK3 MLXIPL FNTA IBTK NRG1 EPHA4 PAIP1 CD24 IL6ST ITLN1 IL15 EIF2B1 MTIF2 PELI1 EIF4B DUSP5 PLA2G10 FGF7 ZNF675 DDR2 LRP6 FGF2 NIBAN1 SERTAD1 MAP2K3 FGF13 HSPA2 DAZL DUSP16 ACVR2B RB1CC1 FKBP1A CDC14B QKI
Column: pone.0071989.s003.xls-Table_S2-Unnamed_15

Genes (24): WDR48 SP110 FCGR2B TLR1 CUL5 CFLAR USP7 VIM CD46 CAV1 SLAMF1 MPDZ PAAF1 NFKBIA TRIM22 CXCR4 IL2RB CD86 MDFIC SLC25A6 ITGB6 VCAM1 LTA TAF4
Column: pone.0071989.s003.xls-Table_S2-Unnamed_16

Genes (118): XRCC2 EAF2 SNAI2 TNFSF13B RASSF5 BNIP2 ERBB3 CRTAM ARG2 CYLD TCIM ARHGEF6 CXCL13 SCG2 LRP6 PGAP2 IL18 JAK2 PRUNE2 SFN CARD16 CDKN2C CASP10 DNASE1 PRNP TRIM24 FAF1 CASP1 TRIM69 CADM1 SH3KBP1 TRIM32 CCK IFI27 PNMA1 ALDOC RALB CUL5 CD27 GAS2 NMNAT3 PPP3CC GLO1 CD14 BCL10 FGF2 SLC25A6 BCAP29 ESPL1 PSMD8 MAGEH1 RRM2B TSC22D3 HERPUD1 USP7 DEPTOR ZNF443 APP FNTA BTK SLAMF7 EGLN3 CASP5 NAIP NUPR1 CCR7 LYST CD2 VIM SLK IL10 BIRC3 AIF1 GPR65 IFI16 CXCR4 PDIA3 CFLAR EIF2AK3 AIMP2 IGBP1 PPP2CA GPAM IL2RB CCNB1IP1 FASTKD3 NRG1 CD38 AXL TSPO CLU CCL19 BAG3 LITAF HK2 NFKBIA ETS1 EBAG9 MCL1 KDM1A NR4A3 TNFAIP8 CRYAB MZB1 CD24 FCER1G GLI3 ADNP PROC TP53INP1 BTG2 RTKN DNAJA3 LTA HIPK3 ELMO1 TRAF3 RB1CC1
Column: pone.0071989.s003.xls-Table_S2-Unnamed_17

Genes (69): RHOJ RET ANXA7 CDC42EP5 CCL11 ATF1 SUMO1 IL17RB CD38 CLIC4 NEXN FAF1 S1PR1 CCK GAS7 IGFBP6 NDEL1 SFN ETS1 GNG4 RAB8B CRIM1 SPACA3 LRRK2 RALB FERMT2 ADNP ACTR3 SENP6 S100A13 CXCL13 RIDA RDX DDR2 DNPH1 EBAG9 EAF2 CAV1 TRIM32 PPP2CA STK38L ING1 PTX3 EPHA4 FEZ1 IRAK3 CCR7 MUC12 CYLD PMP22 GPR65 FCER1G JAM3 HNF1A CDA C3 WWTR1 FGF2 CLU STON1 NRG1 RERG DERL2 POPDC1 ESPL1 CCL19 GAS2 ACVRL1 CDKN2C
Column: pone.0071989.s003.xls-Table_S2-Unnamed_19

Genes (74): CD24 RAMP1 DERL2 VPS35 ASPSCR1 CHMP4C SLC25A15 SEC62 LRPPRC AP1S2 MRPL45 AIP STON1 PEX10 DUSP16 PEX12 DPY30 CYLD SEC24A WWTR1 SMG1 NAPG KIF3B LRP6 JAK2 CRYAB FTL MLPH IMMP2L ATXN1 ING1 IL10 SYTL5 TONSL NFKBIA AKAP12 EHD1 CCL19 GLI3 LCP1 ATP5F1E NDEL1 LYST UXT ARSB ANKRD27 PEX3 FYCO1 FAF1 SMG5 PEX16 WIPF1 TOMM70 RAB27A SCG5 STX11 SLC18A2 SLC25A10 APP FLNA FGF2 RITA1 CD27 MDFIC SNAI2 SNUPN TSPO DNAJC19 SFN GOLGA5 FZD7 BCAP29 TOMM22 PDIA3
Column: pone.0071989.s003.xls-Table_S2-Unnamed_20

Genes (10): TRUB2 QTRT1 MOCS3 DUS4L TRMT61B TSEN54 RARS2 RPP25 AIMP2 MTO1
Column: pone.0071989.s003.xls-Table_S2-Unnamed_23

Genes (48): CLU CD38 CASP10 FAF1 PPP3CB PDIA3 CYLD NR4A3 PRUNE2 ETS1 DNAJA3 APP CRTAM LTA TP53INP1 SLAMF7 IL7R CD27 CD2 CDKN2C PTPRC CD24 EAF2 LRRK2 CUL5 CFLAR BCL10 IFI16 BTK RRM2B PPP3CC IFI27 IL18 JAK2 TSPO IL10 LRP6 PPP2CA TRAF3 SFN NUPR1 RAB27A LYST CADM1 ARHGEF6 ZNF443 USP7 CCK
Column: pone.0071989.s003.xls-Table_S2-Unnamed_25

Genes (54): GNE RDH10 GPAM VNN2 PRKAR2B PEMT KMO SLC19A1 CYP26B1 BPHL DHRS9 HDC FA2H GLO1 MLXIPL GNPAT ASS1 LTA4H TYRP1 MCCC1 PLA2G2A NFS1 PRXL2B PDK1 HIBADH CEL RARS2 CAV1 PSMD8 AIMP2 LYPLA1 PEPD QKI HACL1 HNF1A SLC27A3 FAXDC2 ALDH5A1 PTGS1 CDO1 FABP6 PTGDS ARG2 AGA THNSL1 ELOVL6 AZIN1 SLC25A15 PLA2G10 EIF2AK3 SLC27A5 ASRGL1 QPRT PTGIS
Column: pone.0071989.s003.xls-Table_S2-Unnamed_26

Genes (16): IMMP2L DNAJC19 POLRMT AKT3 DNAJA3 NUBPL SFN RRM2B HK2 TOMM22 LRRK2 TOMM70 CLU CCK TSPO AIP
Column: pone.0071989.s003.xls-Table_S2-Unnamed_27

Genes (12): KLHDC3 SWI5 AP5Z1 RAD51B IL7R IL10 TNFSF13 INO80B NSMCE1 INO80D TONSL XRCC2
Column: pone.0071989.s003.xls-Table_S2-Unnamed_28

Genes (38): PDIA3 DHDH PPP1R3D POMGNT1 PFKFB4 ST6GALNAC6 ST3GAL4 ST8SIA1 FUT3 CHST15 PDK1 TUSC3 ALDOC HK2 MGAT1 PHKA2 DHTKD1 SLC25A10 KHK CHST2 MLXIPL GCNT3 ST6GALNAC4 ALDH5A1 HIBADH GNPDA1 POFUT1 TKFC GNE ST8SIA4 HK1 RPIA ST6GALNAC1 EDEM1 GXYLT1 SEC24A MGAT2 B3GALT5
Column: pone.0071989.s003.xls-Table_S2-Unnamed_29

Genes (6): HNF1A RPL15 RPL34 CLU MNX1 EIF2AK3
Column: pone.0071989.s003.xls-Table_S2-Unnamed_31

Genes (7): ENY2 SMG5 NXT2 SMG1 QKI LRPPRC FMR1
Column: pone.0071989.s003.xls-Table_S2-Unnamed_32

Genes (71): GLIS3 TSPO NACC2 CDKN2C ENPP7 SUMO1 NIBAN1 PHB2 GLI3 DNAJA3 ZNF675 KAT8 PSMD8 MEIS2 IGF2BP2 CBFA2T2 KDM1A FOXF1 CAV1 PRNP SNAI2 MOSPD1 SUPT4H1 SALL1 PPP2CA WWTR1 GRB7 TCEAL7 ATXN1 CDA BACH1 PRDM1 ZNF217 TSHZ3 HDAC9 EIF2AK3 IL10 IGBP1 CD38 SALL2 MDFIC MLXIPL IFI16 DUSP5 RITA1 RHOH TCF7L1 ZNF12 ZEB1 DNAJC1 NR0B2 FGF2 LRP6 TLE1 ORC2 LRRFIP1 JAZF1 ZFPM2 FMR1 TSC22D3 TRIM24 IBTK NRG1 PLAT GFI1 HNF1A KCTD1 BASP1 SAMSN1 ST13 ZNF253
Column: pone.0071989.s003.xls-Table_S2-Unnamed_33

Genes (23): FKBP1A DNAJC1 DNAJC12 HLA-DMA LRPAP1 DNAJB9 UXT ACTB AIP TUBB2A CRYAB SLMAP TOR4A QSOX1 ST13 FKBP5 CLPX DNAJA3 DNAJC19 PDIA3 EDEM1 CLU BAG3
Column: pone.0071989.s003.xls-Table_S2-Unnamed_35

Genes (8): ZFPM2 NELFE MDFIC IL18 POLR2H SUPT4H1 POLR2F POLR2J
Column: pone.0071989.s003.xls-Table_S2-Unnamed_36

Genes (110): CCL11 S100B IL6ST ADM CRTAM ERBB3 VCAM1 IL18 SLC6A4 ACVRL1 SNAI2 WNT2B HDGF HYAL1 TNFSF13 FOXF1 ENPP7 FZD7 CCL19 TAF8 LRP6 ANXA7 CCK TNFSF13B TRIM24 BTG2 RBBP9 GPNMB CLU STS CSF1R MLXIPL EAF2 EMP3 ENPEP ING1 ETS1 CAV1 WWTR1 GPAM CDKN2C SERPINF1 S100A13 SLAMF1 PTPRC RERG IFI16 LDOC1 EGLN3 NFKBIA CD24 FGF2 PMP22 TRIM32 PTGS1 CD38 IL15 ISG20 NRG1 DNAJA3 DNPH1 PELO SFN FGFBP1 IL10 ZEB1 IGFBP6 NDEL1 CADM1 NACC2 MAB21L2 DERL2 JAK2 DDR2 HCLS1 PELI1 SALL1 PRDM1 MCC CD79A CD86 SERTAD1 THAP12 KIT S1PR1 P3H2 STAT4 PRNP BTLA AIF1 LRRK2 RAC2 IL7R SCG2 PEMT ZEB2 NDN FGF7 SESN1 TSPO HPSE TNFRSF17 CUL5 MS4A2 FABP6 LTA TCIRG1 GLI3 DOCK2 AGGF1
Column: pone.0071989.s003.xls-Table_S2-Unnamed_37

Genes (17): CCR7 HLA-DPA1 B2M PDIA3 HLA-E HLA-DMA HLA-DQA1 FCER1G PSMD8 CD1E SEC24A HLA-DRB1 HLA-DQB1 HLA-DPB1 CCL19 CTSE HLA-DRA
Column: pone.0071989.s003.xls-Table_S2-Unnamed_38

Genes (69): LTA IL15 IL7R DNAJA3 AQP3 CD79A SERPING1 HLA-DPB1 CLU CAV1 CD24 RARRES2 IRAK3 TRAF3 CFH BTK CYLD CCL19 PELI1 ATF1 CMKLR1 CCR7 C1QA GLI3 GPAM FCER1G HLA-DQB1 NFKBIA CXCL13 APP IL6ST C1S FOXF1 CD86 TLR1 CD38 TLR8 HLA-DQA1 C3 HLA-DMA CRTAM HLA-DRA LY96 HLA-DPA1 SELP TNFSF13 BTLA SPACA3 IL18 CADM1 IL33R CASP1 PTPRC PRNP VCAM1 MS4A2 HLA-DRB1 ELF1 CD2 TNFSF13B MAP2K3 BCL10 C1QB CD27 PIK3R2 CFP CD46 MADCAM1 PRDM1
Column: pone.0071989.s003.xls-Table_S2-Unnamed_39

Genes (101): LRP6 HLA-DQA1 SLC8A1 TNFRSF17 KIT SNAI2 ARG2 S100A10 FOXF1 CCR7 RET DERL3 ZNF675 FGF7 ASS1 PTAFR IL10 EIF4B ISG20 HLA-DQB1 ETS1 PTGIS HLA-DRA HLA-E SRD5A1 STAT4 IL18 TCIRG1 CYP2B6 EIF2AK3 CXCR4 AIP PTPRC IRAK3 UCK2 CCL11 MLXIPL IL15 CYP26B1 IL2RB PTGS1 CXCL13 CLU CASP1 HBB UBR1 IL33R KLF2 IFI27 IL6ST KLF6 B2M IL17RB SCG2 NR4A3 FZD7 HLA-DPB1 TRIM24 JAK2 HDAC9 CLIC4 ZEB1 IL1R1 CAV1 CYP2S1 CMKLR1 JAM3 FBLN5 FEZ1 GNG8 PIK3R2 DERL2 HERPUD1 LYST VCAM1 SLC6A4 SLC18A2 FGF2 DNAJA3 FIBP HOXB9 HLA-DPA1 AIF1 FCER1G TRAF3 OXCT1 ERBB3 CD24 FGFBP1 HLA-DMA GPAM HLA-DRB1 CCL19 RARRES2 SLC2A8 GBP2 GNG4 IRF4 TSPO PRKAR2B SUMO1
Column: pone.0071989.s003.xls-Table_S2-Unnamed_40

Genes (13): EIF4B BTG2 TENT4B XRN1 ISG20 PAIP1 CNOT10 ZFP36 SMG1 PAN2 RNASE6 SMG5 LSM4
Column: pone.0071989.s003.xls-Table_S2-Unnamed_41

Genes (73): KDM1A SUMO1 BACH1 SERPING1 KAT8 CD38 FOXF1 LRP6 BASP1 HDAC9 GRB7 NRG1 FGF2 FMR1 LRRFIP1 IFI16 GLIS3 TCEAL7 IBTK TSC22D3 TSHZ3 ZNF12 PSMD8 ORC2 NACC2 ZNF253 PRNP ATXN1 JAZF1 CBFA2T2 IGF2BP2 ENPP7 KCTD1 ZNF217 CAV1 NIBAN1 MEIS2 EIF2AK3 TLE1 DUSP5 SAMSN1 PLAT IRAK3 SNAI2 PRDM1 ZFPM2 PPP2CA DNAJA3 IGBP1 FLNA SUPT4H1 SALL1 MOSPD1 ST13 MLXIPL WWTR1 GLI3 MDFIC NR0B2 AIF1 ADNP TCF7L1 ZNF675 TRIM24 PHB2 SALL2 HNF1A ZEB1 GFI1 RITA1 PIWIL4 IL10 DNAJC1
Column: pone.0071989.s003.xls-Table_S2-Unnamed_42

Genes (120): CEP55 RRS1 SKA3 TIPIN RB1 CENPA DYNLT3 KIF15 KIF11 CENPN PHF13 CDK1 PAFAH1B1 MAD2L1 PBK HELLS CKAP5 IL1A NUP98 ANAPC16 MIS18A DLGAP5 ARPP19 NCAPH CDCA3 SPC25 NUP37 PPP1CC RUVBL1 NCAPG CCNF BMP7 KIF23 NEDD9 CDCA2 PTEN CHMP1A RACGAP1 PDGFRB CDK3 MAPRE1 NUSAP1 CENPQ KIF20B ITGB3BP UBE2C ZWILCH HAUS1 CD2AP ANAPC13 TUBB CCNB1 CHEK1 CCNA2 SKA2 INSR AURKA NEDD1 CDK2 PDXP EDN3 TTK CENPM CENPK KNL1 KLHL13 KNTC1 HGF NDE1 NCAPD2 PLK1 NEK2 SMC4 ATM CENPE KIF2C MAD2L2 ERCC6L ARL8A CDC25B DYNC1LI1 KIF18A NUF2 TPX2 CDC23 CCNG1 RAN LMLN BIRC5 SEC13 CENPI SPDL1 ZW10 NCAPD3 CDC27 SKA1 CIT SACK1D CDCA5 EREG CDC6 OIP5 RCC2 CETN2 SGO2 ASPM ZWINT KLHL21 BUB1 TGFA APC IL1B ANLN CDC25A PTTG1 BUB1B TXNL4B NCAPG2 CDCA8 NDC80
Column: pone.0071989.s002.xls-Table_S1-The_genes_in_red_color_represent_the_consistently_upregulated_DE_genes_between_UC_and_CRC_compared_with_normal_controls
Caption: frequency set at 0.5, FDR<5%. The genes consistently and inconsistently dysregulated were listed in **Table S1**  The consistently DE genes between UC and CRC in each CRC-related function. (XLS)  Click here for additional data file

Genes (116): RHOU CDT1 PAFAH1B1 CCNB1 MAPRE1 GINS4 CHEK1 ZNF655 BCL6 ODF2 TPD52L1 BID CKAP5 NBN FOXO4 RRM2 BLM PLK1 PSMD12 NEDD1 PSMB3 SKP1 BIRC5 CAMK2D CCNG1 PSMA3 CDK3 PSMA1 TIPIN CDC23 CDC6 PSMB2 PSMB9 PPP6C FEN1 NEK2 ARPP19 RFC3 PSME2 BCAT1 PSMB8 FOXN3 CHMP1A PSMA4 PSME3 PSMB4 PLK4 CDC7 RB1 CEP76 PSMD14 GTSE1 PLCB1 TUBG1 MELK ACVR1B CDC45 RBBP8 PSMA5 CDC25A CEP72 CCND1 ORC1 E2F6 DBF4 POLD4 ACVR1 CSNK1E TFDP1 RFC2 CDKN3 CCNA2 FBXL15 RFWD3 E2F3 CDK1 CCNE2 CETN2 POLE2 DCUN1D3 PSMC6 GINS1 ABCB1 CDKN2B MCM5 CDK2AP1 TUBA1A CCNH BCL2 TUBGCP3 PSME4 TUBA4A CDC25B LSM10 CDK2 KRT7 PSMB5 GAS1 DLG1 TOP2A BRCA2 MCM10 CEP78 POLD2 TUBB AKAP9 MCM2 CDCA5 PTEN NDE1 CDC123 PSMD1 RFC4 POLA2 MARK4 INHBA
Column: pone.0071989.s002.xls-Table_S1-Unnamed_1

Genes (114): MCM10 CCNB1 CDT1 PLK4 FBXL15 TPD52L1 MELK CDKN2B CCNE2 ABCB1 PSMB4 BIRC5 CCNA2 PSMB2 RRM2 FOXO4 RFC3 E2F3 PSMB3 PSMA1 BLM RHOU BRCA2 PSMB8 ARPP19 CDC45 BCAT1 TFDP1 PSME4 PAFAH1B1 PSMC6 NEDD1 GINS4 TUBGCP3 BID PSMD14 FOXN3 BCL2 MARK4 PLK1 POLE2 PSMB9 CDC123 TUBA1A MCM5 TIPIN PSMA3 CDC7 DBF4 ACVR1 CSNK1E TUBG1 PSMA4 CEP72 PSMA5 PSMD12 CKAP5 PTEN AKAP9 CDC23 DLG1 NDE1 DCUN1D3 CDCA5 PSME3 ODF2 CEP76 CHEK1 POLD2 BCL6 RBBP8 INHBA CDC25B CDKN3 CDK1 CDC25A TUBA4A LSM10 CCNG1 RFC2 ACVR1B POLD4 NEK2 MCM2 CCNH CEP78 CDK3 GTSE1 ORC1 PLCB1 NBN POLA2 RFWD3 CAMK2D CCND1 CDC6 PSMB5 TOP2A GINS1 CHMP1A MAPRE1 TUBB E2F6 CDK2AP1 SKP1 CDK2 CETN2 RFC4 GAS1 PSME2 PSMD1 PPP6C FEN1 RB1
Column: pone.0071989.s002.xls-Table_S1-Unnamed_2

Genes (135): ANLN VPS4A SKA1 TIPIN SGO2 KIF20A NCAPD2 PHF13 TOP1 CDC14A CCND2 CKS2 STX2 RCC2 SKA3 CDK20 CDK3 CKAP5 ANAPC13 MAD2L2 CAT FGF9 PDXP KLHL13 MAD2L1 KIF11 LIG3 BUB1 PRC1 RACGAP1 TGFA NUF2 AURKA KNL1 NEK2 PPP1CC KIF23 TUBA1B FGFR2 MAPRE1 TTC19 PAFAH1B1 SPC25 KNTC1 CDCA8 ARL8A SKA2 BUB1B NEDD9 CCNA2 NCAPG ASPM CHMP1B CDCA2 BIRC5 CHMP1A SMC4 CCNG1 ECT2 PKP4 CCNE2 PGF CDK5 RAN PTTG1 CDCA3 IL1A BECN1 BMI1 DYNLT3 RB1 NEDD1 TUBA1A IL1B LMLN EREG KIF20B KIF2C CCNF NDE1 SPDL1 NUSAP1 NCAPH CDC23 SACK1D GNAI2 CDC123 APC BLM MYH10 ANAPC16 TUBB NCAPD3 TGFB2 ARPP19 NCAPG2 CDC6 PLK1 NDC80 ARL3 VEGFC MIS18A CENPE ZWINT ERCC6L CD2AP CDC25B ZWILCH OSM CDCA5 CDK1 PPBP CCNB1 KLHL21 RUVBL1 ZW10 CDC7 CEP55 HELLS HAUS1 PDCD6IP CIT CDC25A NEK7 TPX2 CHMP3 NUP37 CDK2 DYNC1LI1 CCNO CETN2 BRCA2 CCND1 OIP5 UBE2C
Column: pone.0071989.s002.xls-Table_S1-Unnamed_3

Genes (102): PSMB3 CCNA2 RHNO1 CDKN3 ZWINT CDC123 STRADB BRSK1 TGFBR1 CHEK1 PSMA3 RFWD3 DBF4 CCNG1 BUB1 UBE2C PSME2 GATA6 PSMC6 CDC7 PSMB9 WAC CXCL8 PRKAG2 TTK CGRRF1 CDK2 PSMA5 CDC27 TIPIN PRKAB2 GAS1 DTL CDKN2B MAP3K20 DLG1 CDC23 CCNE2 FOXO4 CDK1 MFN2 MCM10 ZWILCH MAD2L1BP PSMD12 ATM KNL1 PSMA4 CDC6 BUB1B CYP27B1 PML DCLRE1B PPM1A MCM5 TGFB2 RFC3 PSMB2 CDC25A MAD2L2 FANCG CDK5 PSMD1 RB1 RBBP8 PSMD14 APC MAD2L1 BIRC5 PSMB5 CDT1 MCM2 PSMB4 ZW10 KNTC1 GTSE1 PSME4 FOXM1 KIF20B INHBA PLK1 RFC2 CDC45 NEUROD1 PSMB8 CCNB1 FOXN3 PSMA1 ORC1 ING4 ID2 TOP2A CCND1 SESN2 DDIAS FBXO6 MDC1 PSME3 BLM CAB39 NBN RFC4
Column: pone.0071989.s002.xls-Table_S1-Unnamed_4

Genes (87): CCNH AGO2 AUH SF3A2 SSU72 GSPT2 SYF2 PSMB2 PPIL1 EIF4A1 PRPF4 GEMIN4 SNRPF PSMB8 RBM25 PSME3 EXOSC9 PPARGC1A RPL26L1 PSMB9 SF3B3 SYNCRIP PSMD1 PARN RPL27A TXNL4B ADAR SNRPD1 MAPKAPK2 PSMB3 PSMA4 RBM28 TRA2B CNOT9 PRKCD DNAJB11 HNRNPH3 YBX2 ZHX2 LSM10 TARDBP WBP11 TSEN15 SNRPC CNOT8 ZRANB2 A1CF SNRPB PSMA3 EIF4A3 MAGOHB PSMA5 PSMD14 PYM1 PCBP3 DDX23 CPSF3 SRSF8 SRSF4 CPSF2 MBNL3 ATM DCPS PSMC6 RNPC3 SCNM1 PSMB5 AGO1 RNGTT GEMIN6 PSME2 PCF11 HNRNPA1L2 CARHSP1 SNRPG PSMD12 PSMA1 PHF5A PSME4 MBNL2 PSMB4 RNMT RBM23 PRPF18 LGALS3 MBNL1 CCNB1
Column: pone.0071989.s002.xls-Table_S1-Unnamed_5

Genes (37): SNRPC BICD1 PEX11A EIF4A3 TSR1 GEMIN6 SNRPG DDX47 SUV39H1 MRTO4 GNL2 RRS1 UTP11 NOP14 UTP14A RIOX2 SNRPF EXOSC9 RRP1B EBNA1BP2 SNRPB WBP11 OXA1L BYSL GTPBP4 RCL1 RRP36 SNRPD1 GEMIN4 SF3A2 NPM1 MBNL1 BMS1 BRIX1 PEX19 FTSJ1 DDX23
Column: pone.0071989.s002.xls-Table_S1-Unnamed_6

Genes (229): RAD54L MAPK3 CDCA5 DUSP7 CCNB1 GTSE1 IL1A SOD2 ICAM1 DYRK2 SCAP EIF2AK4 ASTE1 PSMA3 POLB ECT2 PSEN1 BRCA2 TRAF4 SPAG9 CHST3 LYN G6PD PLCB1 HSPA5 YY1 CREB3L2 DUSP10 ATM RUVBL1 ING4 BCL2 WNT5A PSMB4 RFWD3 CLPB PARP1 PSMB3 WAC STC2 RBBP8 NPM1 CCNH CSNK1E PARPBP MPG STRADB CTLA4 PMAIP1 TIPIN PSMB5 FANCI PYCR1 IL6 RAD51AP1 MSX1 FBXO6 CDK2 DNAJC10 PRKCD PPARGC1A TRIB1 RTEL1 CCNA2 UBE2T PSMD12 TOP2A TGFB2 DTL AIDA IRAK1 FEN1 RHNO1 MAD2L2 RFC3 GATA6 RTN4 CIDEB RPS6KA1 BRSK1 NDRG1 FOXN3 APOA4 FADS1 PTTG1 EPHB1 FNDC1 AGT BECN1 STC1 PARK7 EXO1 UCHL5 PLK1 PSMB9 RIPK2 EIF2B3 MAX IL1B CAT MAP3K13 PARP2 PSMA4 CCDC47 EPC2 RAP2A KRT20 TRPV4 TPD52L1 UBE2N CXCL10 INHBB SPP1 FTO NOD2 FANCG INSIG1 FOXM1 MPV17 MNDA MAPKAPK2 HMOX1 CCNO SEMA4C TNFSF11 LCN2 NBN WFS1 DUOX2 CDK1 ZSWIM7 TDP2 ATG101 RBX1 ULK3 EIF2S1 PSME2 TRANK1 MKI67 INO80C RAD23B PCSK9 TWIST1 NHEJ1 IRAK2 VLDLR GPX1 PSMD14 ATG14 PDCD4 CD44 RXRA GSTP1 CCNG1 NEIL2 ATG9A DCLRE1B PSME3 AARS1 ERCC4 POLE2 YAP1 MDC1 CETN2 TNIK VCAN RFC2 TAB2 TLR4 NUDT1 POLD4 ID2 MT3 SFR1 BMP7 RFC4 PSMD1 TRIP13 SLC29A1 APC CRY2 PSME4 CDIP1 ACD MAP4K4 CHEK1 FOXO4 SLC2A1 PXDN BLM MAP2K2 BAD PSMB8 STX3 VCP PML UHRF1 ATG5 CD36 POLD2 MAP3K2 VAV3 UACA CLCA1 PSMB2 LIG3 DUSP4 FANCD2 PSMC6 CCND1 PSMA5 CHAF1B MAPK8IP2 BCL6 KAT5 SLC39A5 ERO1A RNF5 SRF PSMA1 AEN BNIP3 ATP23 MAP3K20 XYLT1 CCS RECQL TNC EEF1E1
Column: pone.0071989.s002.xls-Table_S1-Unnamed_7

Genes (499): LYN THY1 EPC1 ECT2 DGKA GPX1 FTO STK17B PSMA1 HSPA5 MTM1 PIGS COPRS FBXO25 CKS2 DGKH USP2 CDK1 PSKH1 INPP5K RGCC HECW2 RORC CDC42BPA CD36 MCFD2 MSRA UBE2G1 PBK ALG1 GSTP1 FGFR3 PML WNK1 AARS1 WDR4 CHEK1 ENPP1 MAP2K2 WAC SMAD4 DUSP4 TPD52L1 TPST2 LPAR1 ANAPC13 NOD2 STK3 GNPNAT1 CD81 MTMR6 CDK2 NAA60 NMT1 SPHK2 PROK2 GGCX RLIM PTPRG SOCS1 HNF4A BGN GNAI2 PARP1 IGFBP3 CDC6 MAP3K13 CDC25A TAF5 CHST4 P4HA1 ADPRH PSMD1 ULK3 TNFSF15 WDR5 PSMA3 CARM1 RBX1 WFS1 EZH2 ING3 TGFA EPHB1 SUV39H1 PSEN1 TRPM7 CTDSP1 PDGFRB GANAB PTPN13 PDK4 CCNF CCNQ PIGV OTUB2 IL17A PTP4A1 CSNK1G3 HDAC5 MTMR3 AGT ESCO2 SPAG9 SETD7 ENTPD5 NOX4 SGK2 PINK1 SOX9 CCNE2 MGAT3 PGAP3 TNFRSF10B PSMB4 DAPK2 DYRK2 CTDSP2 TRPM4 MAD2L2 STK26 NPTN SLC27A1 MAPK8IP2 ALG9 F2R ASPH CENPE PLAUR DNAJB11 IL6 CRY2 NHERF1 ITGA5 EREG NTAQ1 BRCA2 LRRN3 PSME4 GNA15 ALS2 COL3A1 UBE2L6 PTEN RNF41 SPRY1 PUS3 NEK2 DUSP14 OSM CCNO TPX2 BMP7 TRAK2 RNF152 PADI2 TNFSF11 PPT1 DNAJC10 CD44 RIPK2 VRK2 TAB2 LIF LHPP B4GALT4 SOCS3 PGM3 B3GALT6 HASPIN RAP2A RPN2 GFPT2 SEC23A ACVR1B ERO1A TLR4 GHR BCL2 CDC25B EHHADH PDE5A CRBN DOLK FTSJ1 FZD1 PMM1 C5AR1 PSME3 PLK1 PSMB5 ING4 KLHL21 NTMT1 METTL14 PLPP1 PRKCZ ADCY6 PAM LOX DCAF6 CAMK2D CHRM3 CCND1 PRKAG2 BUB1 PHKA1 RCHY1 DTL MARK4 CDC27 PELI2 CSTA SPRED2 BLM TESK2 FUT8 RPN1 SUV39H2 EDN2 PSMC6 ATE1 ABI2 KISS1R CDC73 PMVK DGKD TRIB2 PDK2 LPIN1 UBE2C PSMD14 WNK4 FKBP14 PPP2CB FGR BMI1 KLHL13 ISG15 PLCE1 PTPRF TRIM16 PREB DPM2 CNPPD1 MATK SEC24B RNF14 UGGT1 MAMDC2 MYSM1 FPR1 HDAC8 PSMA4 TTL HGF ATG5 TGFBR1 UCHL5 DKK1 B4GALNT2 ADCY3 ACVR1 NCOA3 MAP4K4 EIF2AK4 AKTIP DOLPP1 PIGA DUSP10 INSR SEC13 PSMB3 B3GALT2 A1CF GTPBP4 PSMB9 DUSP7 PDP1 PAK2 PLOD1 GNA11 ADAR CAB39 BMPR1A PSMB2 CTH EGR1 NUP62 PPIB TTLL6 ARRB1 CCNH HEXIM1 IL1B PTK6 GAL3ST1 CCNA2 RNF135 DUSP2 FBXL3 ART3 MAN1A1 MAP3K20 KDM4A PTPN14 BMX POMT1 STAT5A CCNC PRKACG PTPN11 STYX CDK2AP1 BUB1B RAPGEF4 CD80 CWH43 FKBP11 FUT4 SKP1 CDC37 FBXL15 EIF5A2 PUS7L JADE1 KMT5C CDKN2B ACVR1C EDN3 TRAF4 CBL FASTK UBE2Q2 MANEA RBPMS CANX TRPM6 PSMB8 KMT5B EEF2K TNFRSF10A ST6GALNAC5 NMT2 CCNG1 PLK4 PTPRR SMAD7 APLP2 TGFB2 DCAF11 TRIB3 RFT1 USP8 MAP3K8 QPCT GDF2 IRAK2 PTPMT1 UBA1 ARRB2 B3GALNT1 PRKCD METTL1 VRK1 STAT1 FGFR2 GALNT2 BRSK1 TPST1 STT3A CSNK1E PARN SAR1B CDKN3 PPP2R3A SRD5A3 MAPKAPK2 UBA6 NEDD4L NEK7 DPH3 LOXL1 COPS8 PDCD4 HECTD3 IL11 WNT5A VCP ACVR2A MELK TRIB1 TGM2 PRKG2 G6PD PKIB DMAP1 CCND2 PPME1 CCNB1 FNDC1 MKNK2 UBQLN1 MPG NDUFS4 PARP2 PRDX4 PIAS3 SPHK1 RNF5 ADCY9 BCR LTK FKBP7 DNMT1 PTPN21 UBE2N MAPK3 B3GNT8 PSME2 RIOK3 PIM3 SIRT7 ATM PPP1CC RNF146 NAGPA PSMA5 RGS4 SENP1 GALNT6 AIDA RFWD3 CDK5 MGAT4B DAD1 PPARGC1A PLK3 PSMD12 MAML1 FN1 CERK ALG5 GAPDH RUVBL1 KAT5 DUSP21 TRMT112 STRADB HELLS BRAP NBN PDXP CDC23 TLR2 OSTC RIOX1 ENG PTPN12 TWIST1 MPPE1 FBXO3 DGKQ EIF2S1 PIGZ RAB3D LARGE1 HLCS PCK1 UBE2T IL6R PPP6C MAST2 VEGFC AURKA MAD2L1 EDNRA PKDCC TNFAIP1 POLE3 TTK MUC20 PTPRJ APC PPM1A TRDMT1 COPS7A MAP3K2 RB1 ANAPC16 CAMK2G AJUBA IRAK1 ZER1 CNKSR3 RNF11 ZFP91 MGAT4A TNIK
Column: pone.0071989.s002.xls-Table_S1-Unnamed_8

Genes (39): PAFAH1B1 CKAP5 CDCA8 ITGB3BP CENPA CENPE CENPI KIF18A NUP37 SEC13 BUB1B ZWILCH CENPM SPC25 KNL1 NDC80 NUF2 CENPK KIF2C NUP98 KNTC1 NDE1 CENPN SPDL1 MAD2L1 ERCC6L RCC2 CENPQ ZW10 CCNB1 SKA1 BIRC5 PLK1 PPP1CC SGO2 BUB1 ZWINT MAPRE1 SKA2
Column: pone.0071989.s002.xls-Table_S1-Unnamed_9

Genes (68): TOP2A POLB ATP23 BLM RAD51AP1 UBE2N CSNK1E RTEL1 NHEJ1 RFC2 MPG VCP PTTG1 RHNO1 EXO1 DTL SFR1 NUDT1 POLE2 ASTE1 NEIL2 TRIP13 KAT5 UBE2T RUVBL1 RFWD3 ATM FANCD2 RFC3 EPC2 PARP2 NPM1 MDC1 PARP1 CHEK1 FANCG DCLRE1B CDK1 ZSWIM7 NBN UHRF1 CRY2 CDCA5 YY1 FEN1 LIG3 UCHL5 BRCA2 RAD23B FTO RFC4 ERCC4 TDP2 POLD4 CCNO RBBP8 FBXO6 POLD2 RBX1 MAD2L2 RECQL CCNH FANCI RAD54L TRANK1 INO80C CETN2 CHAF1B
Column: pone.0071989.s002.xls-Table_S1-Unnamed_10

Genes (627): RNF14 POLR3D TLR2 FOXC1 TRIB1 EEF2K CWH43 CREB5 CC2D1A MGAT4B INHBA NDP CASZ1 BARX2 DBP GYG2 NOD2 E2F3 ELL3 NR5A2 PIGA RELA PMM1 ETV7 ENG RPL22L1 B3GALT2 SFRP5 S100A9 CRTC3 MPPE1 ACD ZNF596 TRAF1 NCOA7 PSEN1 ACVR1 NAMPT LARS2 AREG CRY2 NBN TEAD4 WDR5 EIF4A3 ZMIZ1 HOXA5 PPM1A S100A11 SLC26A3 GSTP1 ARID3A NUP62 TOP2A TADA2B GNPNAT1 SEC13 GALNT2 FEN1 ENTPD5 GON4L AFF1 DIO2 KAT5 ZKSCAN5 RNASEH2A GMCL1 NMT1 ZNF43 CNOT8 ZNF793 BMP7 AGT SAR1B RHEBL1 ESCO2 RELB ZNF439 PGAP3 AKIRIN2 ASCC1 LIG3 INSR MRPS23 HES4 TAB2 GRHL1 NCOA3 BMI1 IGF2BP3 ELK3 ITGB3BP EPRS1 POLA2 MYSM1 GDF2 ENO1 VDR HIF1AN IARS1 TFDP1 SCAI FOXA2 PDE8A MNDA SRSF4 FOXO4 EIF3I DMD AEBP1 PPARG F2R EGR1 NFE2L1 MTERF3 IL1B PTEN HNF4G DGKQ MED11 ZNF469 MLX BACE2 ENPP1 RFX5 BMAL2 EXT1 LSM10 MXI1 MRPL17 ZNF91 XYLT1 INHBB IHH RHOQ ZNF35 HOXD4 IL33 ZNF267 HOXA2 TAF5 CARHSP1 SHH PHF19 GANAB BMAL1 FOXM1 EXT2 UGGT1 FGFR2 EGR3 DNAJB6 RLIM GTPBP4 MAX PDLIM1 TOP1 TNFAIP1 NOX4 MSRB2 SP5 PIGZ NRIP1 GATA6 RBBP8 NMI SORBS3 ID2 SEPSECS ZNF658 SMAD5 CSGALNACT2 HABP4 B4GALNT2 IFNAR2 ICAM1 BTG1 SRD5A3 PYM1 ZFP1 WNT5A IGFBP5 RB1 DPM2 ZBTB7B MAPK3 TEAD1 ZNF436 MSX1 PGM3 DNMT1 MRPS10 TAF6 ZNF256 PRR13 RRM2 WARS1 TGIF1 STAT5A ZNF844 MCM5 TBX10 TRIP6 EIF4A1 LIF UGDH SMARCAL1 KLF7 THRB PTTG1 PLCB1 SEC24B YAF2 PREB SUV39H1 IRAK2 B3GALT6 NR3C2 RECQL ZNF350 ZNF593 PCF11 MIER1 SNRPB ZNF33A EIF2B3 UBE2N MKNK2 EAF1 MAGED1 MAT2B LARGE1 FOXQ1 IRAK1 PER3 FOXJ3 POLB GINS1 CD80 MYBL2 LPIN2 ZNF275 ZNF280B DEPDC1 MAD2L2 GZF1 TAF1B CDC6 TAF1D HSPH1 SNRPF HLF MIER3 IRS1 DARS1 RFC2 GRHL3 ZNF552 HNF1B TGFB2 BZW1 ALG5 SORBS1 CCNC B4GALT4 L3MBTL2 GLIS2 HR BRMS1L OSM PHTF1 BATF3 ZNF75A CANX CPSF2 MCM2 SPHK1 WASL RPN2 INO80C GREM1 CHEK1 REL TRIM27 LMCD1 ATAD2 CCNH NFE2L3 HTATIP2 ARID4A GAL3ST1 PGM5 KLF8 CCNQ TEF NSMCE3 ZHX2 KRT7 JUNB IL6 EIF4EBP2 RIOX1 ZNF415 EIF2AK4 CITED2 ZNF615 OVOL2 ACAD8 SNRPG MCM10 ZNF175 HEYL BCL6 TRIM16 MRPS17 ING3 NIFK MAML1 AGO2 GALNT6 OSTC IL11 ELP5 TRIB2 HOXA11 HMOX1 DTL EPC2 EIF5A2 HELB DBF4 RBPMS DYRK2 DMAP1 RFT1 EIF3K AGO1 EGLN1 GINS3 ZNF624 MSX2 IL6R FOSL1 IL17A RPL26L1 FZD2 DSE RPL27A UHRF1 STT3A FZD5 PDCD4 SOX9 JUND SP6 MAP3K13 MRPL35 ZNF319 FUT4 ID3 HNF4A MAST2 ARRB1 TRIP13 PHLDA1 TNFSF11 RIPK2 ST6GALNAC5 CDK2 RNMT ZNF219 NR1H2 FADS1 ZBTB48 CDC73 KMT5B DOLPP1 ZHX1 SBNO2 ZNF57 LIMS1 CHSY1 TRIB3 SCAP EAPP SAP30 CDK2AP1 GABPA CDC45 SEC23A SETD7 GFPT2 ZNF555 NFKBIZ JADE1 PTHLH GABPB1 RPN1 KLF5 PPP1R13L MAF AARS1 TK1 ZNF592 IL1A CDC25A NMT2 SRF DAD1 LRIF1 NPM1 PITX1 TNRC6B CBX4 GYG1 POLE3 CHMP1A TACO1 MIDEAS ZNF395 SND1 GTF2E2 PHF5A TCF19 PPA1 RFC4 LBP TLR4 PTMA CPSF3 BLM ZNF784 PIGS NR2F6 CHAF1B CBL HCFC2 CAVIN1 ZNF526 TGIF2 CARM1 CCNA2 POU6F1 FOXN3 FZD1 COL5A1 ARRB2 STAT1 YBX2 PPARGC1A PF4 SIRT7 BHLHE40 E2F6 ACVR1B PBX1 FOXP2 TAF1A POLE2 POLR3K NFYC COPRS TWIST1 COL3A1 IRS2 PIAS3 POLD2 ASF1B ZFP3 CDC7 CD36 ETS2 TGFBR1 HEXIM1 ZNF281 MGAT4A POMT1 EEF1E1 PRKCD POLD4 PLAUR SAP30L ZNF70 ZBTB18 CDK1 ZRANB2 SMAD4 HDAC5 MAML3 TARDBP EZH2 CEBPB RUVBL1 PIGV ILF2 RMI2 PARP1 BAHD1 CDT1 EIF2S1 GCNT2 NEUROD1 BHLHE22 ANXA3 NCOA4 ZNF610 YY1 DCAF6 LHX6 ZNF697 COL1A1 ZNF564 NAB1 EREG ASCC3 TRAK2 TYMP ADH1A YAP1 ELK4 HIP1 DKK3 HMGN3 RAN GINS4 AJUBA TIPIN ELF4 CBFB EIF4E3 CREB3L2 TFAP2C SUV39H2 B3GALNT1 EIF5B RORC ALG1 MAN1A1 EPC1 POLR1G CDK5 PGM1 RNGTT HELLS ALG9 GTF2IRD1 MANEA TRIM29 CSGALNACT1 KGD4 GSPT2 BRCA2 SUB1 WAC BCL2 ZNF763 POT1 SMAD7 UGP2 CITED1 IREB2 POLR3G GTF2E1 ITGA6 SOD2 VOPP1 PBXIP1 SATB2 USP2 SPIB NUP98 SECISBP2 ZNF112 ING4 KMT5C DKK1 TESC KDM4A ZNF575 ZNF662 CTDSP1 MYCBP2 PDGFRB NR1H3 MAP3K2 ZNF532 HIVEP2 FUT8 MTDH PURA ARHGAP35 ZNF655 MRPL34 CNOT9 PIR DOLK WNT2 PPARA RFC3 MED9 MGAT3 USF3 PHF21A E2F5 PPRC1 ORC1 NR1H4 HDAC8 EDF1 CSDE1 RXRA NR2F1 RCOR2 WFS1 GPBP1L1 PML LPIN1 CREBL2 ZNF165 ITGAV NR2C2 MCFD2 CHST3 UCHL5 B3GNT8 BMP3 ZNF189
Column: pone.0071989.s002.xls-Table_S1-Unnamed_11

Paper: PMC3750042 (part 1 of 2)
